Gene lists read by software from the paper's tables and supplementary files (Rummagene). Names were converted to human gene symbols, whatever the organism studied; row order is not kept.

Genes (10): ANXA11, ATXN2, DCTN1, ERBB4, FUS, GLE1, NEFH, OPTN, PLIN1, VAPB
Column: fgene-13-1036862.nxml--Protein_name
Caption: are linked to ALS, and 16 of them are predicted to be arginine methylated (**Table 3**)  Number of PRme sites in the ALS-related proteinsVAPBROA1NFHROA2FUSPERIANX11TBA4ATADBPDCTN1ERBB4GLE1OPTNSPTCSATX2UBQL1

Paper: PMC9618650
